Source: Rummagene, which extracts columns of genes from supplementary tables. Genes are given as human symbols even where the study used another organism, and not in the table's order.

Genes (48): IRF7, CCL3, CASP3, HMGB1, IFITM1, IL1RN, FASLG, TLR7, IL1B, SEPTIN4, IFNB1, IL15, IRAK1, FAS, MYD88, IFITM3, CCL2, BCL2, IL18, RNASEL, IFIH1, MX1, GZMB, MUC1, EIF2AK2, IL10, TLR3, JAK2, IL12B, IRF2, CASP1, RIGI, SERPINE1, CXCL2, SOCS1, ISG15, TNF, CXCL10, TF, STAT2, MCL1, STAT1, OAS1, OASL, TICAM2, IKBKB, IL6, IFNL3
Column: pone.0194765.s009.xlsx-Sheet1-Unnamed_1
Caption: lung at one or more time points after infection (Table 3, full list in **S8 Table**)  Protein coding genes which were found to be differentially expressed at one or more time points in lungs of pigs after IAV challenge relative to unchallenged controls.Those highlighted in bold are the ones meeting the criteria for being differentially expressed (see text).(XLSX)  Click here for additional data file

Paper: PMC5909910
